Paper: PMC7683772
Source: Rummagene, which extracts columns of genes from supplementary tables. Genes are given as human symbols even where the study used another organism, and not in the table's order.

Column: Table_2.xlsx-Sheet1-Table_S2_Differentially_expressed_genes_analysis_between_two_TMB_levels
Caption: Differential analysis revealed a total of 224 DEGs with |log FC|>1 and FDR <0.05 (**Table S2**)  Click here for additional data file
Genes (205): GBP6, LRG1, LGALS7B, CHRDL1, LMTK3, DACH1, KLK14, PTGS1, MLC1, JUP, FAM107A, PLAAT5, RTBDN, HOXA9, GJB6, SEC14L6, SULT1E1, CAPN6, RASSF10, WSCD1, APCDD1, ART5, TREX2, SCNN1B, THRSP, CPXM2, SMOC2, SLC10A6, HCAR2, NEBL, KRT1, LYPD5, CLCA4, SBSPON, F2RL2, ANO9, KCNK7, CDHR1, ADCYAP1R1, KDF1, CYP4F22, CRABP2, LYNX1, SPRR1A, TNS4, TTC22, ALOX15, DLX3, DSC3, CFAP300, RHOD, ELN, EFHD1, ZBTB7C, SNCAIP, PLCH2, GJB2, WNT6, SDR16C5, MRGPRX4, PNMA3, MYOC, KRT2, PLPPR1, GPX3, LAMA3, DSC2, HOPX, EMILIN3, TPSD1, SOX15, CLIC3, TENM2, PLA2G2A, DKK1, VIT, ZNF750, NCCRP1, RIMS2, EPHB6, EBF2, LRRTM1, LRATD1, PPL, KRT17, AQP3, TRIM29, ANKRD35, SMPD3, SCNN1A, GRHL3, CRB3, PKP2, TNN, BHLHE22, KRTDAP, REG3G, SLC39A2, PLXDC1, SERPINB13, SH3RF2, NPTX1, PAEP, ALX4, TFAP2B, CYP4X1, FGF5, CXCL14, WNT11, CCDC3, FAM181B, ENTPD3, CITED4, SGPP2, BNC1, CASP12, NIPAL4, TMEM40, ACER1, S1PR5, GAL, TACSTD2, SLIT3, THEM5, EDN3, KRT5, PPP2R2C, HIF3A, PSORS1C2, PITX1, ASCL4, CACNG4, SEMA3D, PALMD, SPTSSB, CLEC1A, TMEM154, FGFR2, CDA, COMP, PLEKHS1, LY6D, CD24, FA2H, CLCA2, DEFB1, ALOX12B, SSX5, HSPB7, ADAM33, FGFR3, ITIH5, SLC16A6, OR9G1, FOXN1, CNTFR, CPA3, TP53AIP1, LGR5, AKR1C3, PRSS8, NUDT10, TUBA4A, C1orf116, TBX1, FZD10, RGMA, TMEM200C, TGM1, ONECUT1, P2RY2, SH2D3A, CAMSAP3, SLPI, VSTM2B, KLHL14, BMP6, VIPR1, CIDEA, ITGB8, CLEC4G, SPINT2, MYOZ2, PI15, PAGE1, PLA2G4F, ALDH3A1, EHF, MME, SP6, A2ML1, ADRA2A, PM20D1, TPSB2, C6orf132, IL33, SYTL1, MAP3K8, DNASE1L3, CSPG5, LAD1, DEGS2, ENDOU, PKP1, KRT14

Column: fonc-10-570654.nxml--Gene
Caption: further identified 25 immune related genes from Immport database for subsequent analysis (Figure 3E, **Table 2**)  Differential immune genes between high-TMB and low-TMB groupsREG3GCXCL14SLPIDEFB1PAEPCRABP2PI15ELNPLA2G2ASYTL1EDN3SEMA3DBMP6CSPG5DKK1FGF5GALIL33ADCYAP1R1CNTFRFGFR2FGFR3LGR5VIPR1MAP3K8
Genes (25): LGR5, CXCL14, BMP6, CRABP2, PAEP, FGF5, PI15, DEFB1, FGFR3, SLPI, ELN, SYTL1, GAL, MAP3K8, PLA2G2A, SEMA3D, ADCYAP1R1, DKK1, EDN3, FGFR2, VIPR1, IL33, CNTFR, CSPG5, REG3G
